Paper: PMC10119429
Gene lists read by software from the paper's tables and supplementary files (Rummagene). Names were converted to human gene symbols, whatever the organism studied; row order is not kept.

Column: DataSheet1.CSV--ERS_related_genes
Caption: Click here for additional data file
Genes (258): ABL1, ADIPOQ, AKT1, ALB, ALG1, AMFR, ANK2, APOB, APOE, APP, ARL6IP1, ASPH, ATF3, ATF4, ATF6, ATF6B, ATL3, ATP13A1, ATP2A1, ATP2A2, ATP2A3, BAG6, BAX, BCAP31, BCL2, BCL2L1, BDNF, BNIP1, BSCL2, CACNA1C, CALM1, CALM2, CALM3, CALR, CANX, CASP3, CASP4, CASP8, CASP9, CASQ1, CASQ2, CAT, CAV3, CCDC47, CCL2, CD4, CEBPB, CFTR, CHERP, CISD2, CKAP4, CLU, CPT2, CREB3, CREB3L1, CREB3L2, CREB3L3, CRH, CRP, CXCL8, CYCS, DDIT3, DDRGK1, DDX3X, DERL1, DERL2, DERL3, DNAJB11, DNAJB9, DNAJC10, DNAJC3, EDEM1, EIF2AK1, EIF2AK2, EIF2AK3, EIF2S1, EPM2A, ERAP1, ERAP2, ERGIC2, ERGIC3, ERLEC1, ERLIN1, ERLIN2, ERMP1, ERN1, ERN2, ERO1A, ERO1B, ERP27, ERP29, ERP44, ESR1, ESYT1, ESYT2, FICD, FKBP14, FOS, G3BP1, G3BP2, GET3, GSR, H6PD, HERPUD1, HERPUD2, HMGCR, HMOX1, HSF1, HSP90AA1, HSP90B1, HSPA1A, HSPA4, HSPA5, HSPA8, HSPA9, HSPB1, HTRA2, HYOU1, IL1B, IL6, INS, INSIG1, INSIG2, ITPR1, JSRP1, JUN, KCNH2, KCNQ1, KDELR1, KDELR2, KDELR3, KEAP1, LMAN1, LMAN2, LMNA, LNPK, LRRK2, MAN1B1, MANF, MAP3K5, MAPK1, MAPK10, MAPK14, MAPK8, MBTPS2, MIA2, MIA3, MPO, MTOR, NFE2L1, NFE2L2, NHLRC1, NLRP3, NOS3, NOTCH3, NR3C1, OS9, OXSR1, P4HB, P4HTM, PARK7, PARP1, PDIA2, PDIA3, PDIA4, PDIA6, PLN, PPIB, PPP1R15A, PREB, PRKN, PRNP, PSEN1, PSEN2, PTGS2, PTPN1, RAB1A, RAB1B, RER1, RNF185, RNF186, RPN1, RPS27A, RRBP1, RSAD2, RTN3, RTN4, RYR1, RYR2, SAR1B, SCAP, SCN5A, SEC13, SEC16A, SEC23A, SEC24A, SEC24B, SEC24C, SEC31A, SEC61A1, SEC61B, SEL1L, SELENOK, SELENON, SELENOS, SERP1, SERP2, SERPINA1, SESN2, SIGMAR1, SIL1, SIRT1, SLC35B1, SLC6A4, SNCA, SOD1, SOD2, SQSTM1, SREBF1, SREBF2, SRP54, STIM1, STIM2, STING1, STIP1, STX17, STX5, SURF4, SYVN1, TAP1, TAPBP, TEX264, TGFB1, TIA1, TMBIM6, TMED2, TMED4, TMEM33, TNF, TOR1A, TP53, TRAM1, TRDN, TXN, TXNDC12, TXNDC5, UBC, UBE2J1, UFL1, UGGT1, VAPA, VAPB, VCP, VEGFA, VWF, WFS1, XBP1, YIPF5

Column: DataSheet5.CSV--gene_symbol
Caption: Click here for additional data file
Genes (17): ABL1, ACTA2, ALKBH2, ATM, AXL, B2M, BLM, CCNH, CD274, CD8A, CDH5, CLDN3, DNA2, EFNB3, EXO1, FOXF1, PARP2

Column: DataSheet5.CSV--Unnamed_2
Caption: Click here for additional data file
Genes (18): ACTG2, ALKBH3, ANAPC1, ATR, B2M, BRCA2, CCND1, CDK7, CLDN7, CTLA4, CXCL10, FAP, FEN1, GATA6, LIG1, MYC, PARP3, SOX17

Column: DataSheet5.CSV--Unnamed_3
Caption: Click here for additional data file
Genes (19): ADAM12, ANAPC10, APEX1, ATRIP, BLM, CCNE1, CETN2, CLDN4, CXCL9, EME1, HAVCR2, HLA-A, LIG1, LOXL2, MLH1, POLD3, SOX18, SOX9, TCF12

Column: DataSheet5.CSV--Unnamed_4
Caption: Click here for additional data file
Genes (19): ADAM19, ANAPC11, APEX2, BLM, BRCA1, CDH1, CDKN1A, CUL4A, GZMA, HLA-B, LAG3, MCM2, MLH3, MRE11, PARP1, ROR2, TEK, TWIST1, VEGFA

Column: DataSheet5.CSV--Unnamed_5
Caption: Click here for additional data file
Genes (17): ANAPC13, APLF, BRCA1, BRCA2, CDKN2A, CNN1, CUL4B, GZMB, HLA-C, MCM3, MSH2, MUS81, PARP4, PDCD1, TAGLN, VIM, ZEB1

Column: DataSheet5.CSV--Unnamed_6
Caption: Click here for additional data file
Genes (17): ANAPC2, ATM, BRCA2, BRIP1, COL4A1, DDB1, E2F3, FEN1, IFNG, MCM4, MSH3, NBN, PDCD1LG2, TAP1, TWIST1, TWIST2, ZEB2

Column: DataSheet5.CSV--Unnamed_7
Caption: Click here for additional data file
Genes (16): ANAPC4, ATR, BRIP1, CCN2, CHEK1, DDB2, FBXW7, MCM5, MSH6, POLD1, PRF1, SMUG1, TAP2, TIGIT, WNT5A, ZEB1

Column: DataSheet5.CSV--Unnamed_8
Caption: Click here for additional data file
Genes (13): ANAPC5, ATRIP, CHEK2, CTPS1, ERCC1, FAAP100, MCM6, MDM2, NEIL2, PCNA, POLD2, TBX21, ZEB2

Column: DataSheet5.CSV--Unnamed_9
Caption: Click here for additional data file
Genes (11): ANAPC7, APEX2, BLM, ERCC2, ERCC4, FAAP24, MCM7, PMS2, POLD3, RB1, RFLNB

Column: DataSheet5.CSV--Unnamed_10
Caption: Click here for additional data file
Genes (11): ATM, BRCA1, EME1, ERCC3, FANCA, FSTL3, PCNA, POLD1, POLD4, POLL, TP53

Column: DataSheet5.CSV--Unnamed_11
Caption: Click here for additional data file
Genes (10): ATR, BRCA2, EME2, ERCC4, FANCC, HMGB1, HSPB1, POLA1, POLD2, RAD50

Column: DataSheet5.CSV--Unnamed_12
Caption: Click here for additional data file
Genes (10): APEX1, BRIP1, BUB1, ERCC1, ERCC5, FANCD2, IGFBP3, POLA2, POLD3, RAD51

Column: DataSheet5.CSV--Unnamed_13
Caption: Click here for additional data file
Genes (10): BUB1B, CCNH, ERCC4, ERCC6, FANCE, LIG1, POLD1, POLD4, PXDC1, RAD51B

Column: DataSheet5.CSV--Unnamed_14
Caption: Click here for additional data file
Genes (10): BUB3, CDK7, ERCC8, FAN1, FANCF, LIG3, POLD2, RAD51C, RFC1, SEMA7A

Column: DataSheet5.CSV--Unnamed_15
Caption: Click here for additional data file
Genes (10): CCNA1, CETN2, FANCA, FANCG, GTF2H1, MPG, POLD3, RAD51D, RFC2, SH3PXD2A

Column: DataSheet5.CSV--Unnamed_16
Caption: Click here for additional data file
Genes (10): CCNA2, CHAF1A, FANCB, FANCL, GTF2H2, MUTYH, POLD4, RAD52, RFC3, TAGLN

Column: DataSheet5.CSV--Unnamed_17
Caption: Click here for additional data file
Genes (10): CCNB1, CHEK1, FANCC, FANCM, GTF2H3, NTHL1, POLE, RAD54B, RFC4, TGFBI

Column: DataSheet5.CSV--Unnamed_18
Caption: Click here for additional data file
Genes (10): CCNB2, CHEK2, FANCD2, GTF2H4, MLH1, OGG1, POLE2, RAD54L, RFC5, TNS1

Column: DataSheet5.CSV--Unnamed_19
Caption: Click here for additional data file
Genes (9): CCNB3, CLK2, FANCE, GTF2H5, MSH2, PCNA, POLE3, RPA1, TPM1

Column: DataSheet5.CSV--Unnamed_20
Caption: Click here for additional data file
Genes (8): CCND1, DCLRE1C, FANCF, LIG1, MSH6, POLE3, POLE4, RPA2

Column: DataSheet5.CSV--Unnamed_21
Caption: Click here for additional data file
Genes (8): CCND2, DDB1, FANCG, MNAT1, MUTYH, POLB, PRIM1, RPA3

Column: DataSheet5.CSV--Unnamed_22
Caption: Click here for additional data file
Genes (8): CCND3, DDB2, FANCI, NUDT1, PCNA, POLD1, PRIM2, RPA4

Column: DataSheet5.CSV--Unnamed_23
Caption: Click here for additional data file
Genes (8): CCNE1, DUT, FANCL, PALB2, POLD1, POLD2, RFC1, SSBP1

Column: DataSheet5.CSV--Unnamed_24
Caption: Click here for additional data file
Genes (8): CCNE2, ENDOV, FANCM, PARP1, POLD2, POLE, RFC2, SSBP1

Column: DataSheet5.CSV--Unnamed_25
Caption: Click here for additional data file
Genes (8): CCNH, ERCC1, HES1, PARP2, POLD3, POLE2, RFC3, TOP3A

Column: DataSheet5.CSV--Unnamed_26
Caption: Click here for additional data file
Genes (8): CDC14A, ERCC2, MLH1, NEIL3, PARP3, POLD4, RFC4, TOP3B

Column: DataSheet5.CSV--Unnamed_27
Caption: Click here for additional data file
Genes (8): CDC14B, ERCC3, MUS81, PMS2, POLE, POLE4, RFC5, XRCC2

Column: DataSheet5.CSV--Unnamed_28
Caption: Click here for additional data file
Genes (8): CDC16, ERCC4, PALB2, POLD1, POLD4, POLE2, RNASEH1, XRCC3

Column: DataSheet5.CSV--Unnamed_29
Caption: Click here for additional data file
Genes (7): CDC20, ERCC5, PMS2, POLE, POLE3, RNASEH2A, UNG

Column: DataSheet5.CSV--Unnamed_30
Caption: Click here for additional data file
Genes (7): CDC23, ERCC6, POLE4, POLH, PRKDC, RNASEH2B, XRCC1

Column: DataSheet5.CSV--Unnamed_31
Caption: Click here for additional data file
Genes (7): CDC25A, ERCC8, NEIL1, POLI, RAD23A, RAD51C, RNASEH2C

Column: DataSheet5.CSV--Unnamed_32
Caption: Click here for additional data file
Genes (6): CDC25B, FAN1, MBD4, POLK, RAD23B, RPA1

Column: DataSheet5.CSV--Unnamed_33
Caption: Click here for additional data file
Genes (6): CDC25C, FANCA, POLN, RBX1, RPA2, TP53

Column: DataSheet5.CSV--Unnamed_34
Caption: Click here for additional data file
Genes (5): CDC26, FANCB, RAD51, RFC1, RPA3

Column: DataSheet5.CSV--Unnamed_35
Caption: Click here for additional data file
Genes (5): CDC27, FANCC, RAD51C, RFC2, RPA4

Column: DataSheet5.CSV--Unnamed_36
Caption: Click here for additional data file
Genes (5): CDC45, FANCD2, REV1, RFC3, SSBP1

Column: DataSheet6.CSV--Release_of_cancer_cell_antigens
Caption: Click here for additional data file
Genes (38): ANXA1, CALR, CXCL10, HMGB1, HSP90AA1, HSP90AB1, HSP90B1, HSPA12A, HSPA12B, HSPA13, HSPA14, HSPA1A, HSPA1B, HSPA2, HSPA4, HSPA5, HSPA6, HSPA8, HSPA9, IFNA1, IFNA10, IFNA13, IFNA14, IFNA16, IFNA17, IFNA2, IFNA21, IFNA4, IFNA5, IFNA6, IFNA7, IFNA8, IFNB1, IFNE, IFNW1, IL10, PDIA3, TGFB1

Column: DataSheet6.CSV--Cancer_antigen_presentation
Caption: Click here for additional data file
Genes (36): B2M, CD40, CD40LG, HLA-A, HMGB1, IFNA1, IFNA10, IFNA13, IFNA14, IFNA16, IFNA17, IFNA2, IFNA21, IFNA4, IFNA5, IFNA6, IFNA7, IFNA8, IL10, IL13, IL1A, IL1B, IL4, NT5C, TAP1, TLR1, TLR10, TLR2, TLR3, TLR4, TLR5, TLR6, TLR7, TLR8, TLR9, TNF

Column: DataSheet6.CSV--Priming_and_activation
Caption: Click here for additional data file
Genes (58): BTLA, CADM1, CD160, CD2, CD226, CD244, CD247, CD27, CD274, CD28, CD3D, CD3E, CD3G, CD40, CD40LG, CD48, CD58, CD70, CRTAM, CTLA4, HAVCR1, HAVCR2, ICOS, ICOSLG, IL12A, IL12B, IL2, KLRK1, LAG3, LAIR1, LGALS9, MICA, MICB, NECTIN3, PDCD1, PDCD1LG2, RAET1E, RAET1G, SLAMF1, SLAMF6, SLAMF7, SLAMF8, SLAMF9, TIGIT, TIMD4, TNFRSF14, TNFRSF18, TNFRSF25, TNFRSF4, TNFRSF8, TNFRSF9, TNFSF14, TNFSF15, TNFSF18, TNFSF4, TNFSF8, TNFSF9, VSIR

Column: DataSheet6.CSV--CD8_T_cell_recruiting
Caption: Click here for additional data file
Genes (8): CCL20, CCR5, CX3CL1, CXCL10, CXCL11, CXCL16, CXCL9, CXCR3

Column: DataSheet6.CSV--Dendritic_cell_recruiting
Caption: Click here for additional data file
Genes (5): CCL21, CCL3, CCL4, CCL5, CCR7

Column: DataSheet6.CSV--Macrophage_recruiting
Caption: Click here for additional data file
Genes (5): CCL2, CCL3, CCL4, CCL5, CSF1

Column: DataSheet6.CSV--Neutrophil_recruiting
Caption: Click here for additional data file
Genes (6): CXCL1, CXCL2, CXCL3, CXCL5, CXCL6, CXCL8

Column: DataSheet6.CSV--NK_cell_recruiting
Caption: Click here for additional data file
Genes (8): CCL3, CCL4, CCL5, CX3CL1, CXCL10, CXCL11, CXCL9, CXCR3

Column: DataSheet6.CSV--T_cell_recruiting
Caption: Click here for additional data file
Genes (10): CCL19, CCL21, CCL3, CCL4, CCL5, CCR7, CX3CL1, CXCL13, CXCL9, CXCR5

Column: DataSheet6.CSV--Treg_cell_recruiting
Caption: Click here for additional data file
Genes (6): CCL1, CCL17, CCL22, CCL28, CCR10, CCR4

Column: DataSheet6.CSV--Infiltration_of_immune_cells_into_tumors
Caption: Click here for additional data file
Genes (9): DNMT1, EDNRB, EZH2, ICAM1, IRF5, ITGB2, KLF2, STAT1, VEGFA

Column: DataSheet6.CSV--Recognition_of_cancer_cells_by_T_cells
Caption: Click here for additional data file
Genes (25): B2M, BIRC5, BTLA, CD27, CD274, CD28, CD40, CD40LG, CD70, CTLA4, HLA-A, ICOS, ICOSLG, MAGEA4, MDM2, PDCD1, PDCD1LG2, TAP1, TNFRSF4, TNFRSF9, TNFSF14, TNFSF4, TNFSF9, TP53, VTCN1

Column: DataSheet6.CSV--Killing_of_cancer_cells
Caption: Click here for additional data file
Genes (25): ARG1, ARG2, BTLA, CCL2, CCL28, CXCL12, CXCL8, GZMB, HAVCR2, IDO1, IDO2, IFNG, IL10, LAG3, MICA, MICB, NOS1, NOS2, NOS3, PDCD1, PRF1, SMC3, TGFB1, VSIR, VTCN1
